Paper: PMC13710383
Gene lists read by software from the paper's tables and supplementary files (Rummagene). Names were converted to human gene symbols, whatever the organism studied; row order is not kept.

Column: mmc2.xlsx-CD8_DGE_reactive_IntermediatePr-name
Genes (23): CD86, CCR7, CTLA4, CD74, ETV1, CD300C, TNFRSF4, HLA-DPA1, IL12RB2, IRF5, CD70, HLA-DRB5, TNFRSF18, HLA-DQB1, CD80, IL7R, PDCD1, HLA-DQA1, HLA-DOA, IFNG, LEF1, TCF7, HLA-DRB1

Column: mmc2.xlsx-CD8_reactive_HLA-II_sig-name
Genes (34): SPRY1, LEF1, KLF3, IL7R, CLNK, FUT7, HLA-DQA1, VCAM1, CXCL13, TNFRSF18, SH2D4A, TCF7, CCL23, TNFRSF4, HLA-DQB1, CEACAM1, AKAP5, SMCO4, CD74, S1PR1, ETV1, TSPAN18, PDCD1, CD200, CD300C, HLA-DPB1, HLA-DMA, HLA-DMB, HLA-DRB1, IL12RB2, SLC2A8, CCR7, HLA-DPA1, GLDC

Column: mmc2.xlsx-CD8_reactive_KLF2_sig-name
Genes (42): CX3CR1, SLC4A4, CTSH, RAMP1, CCR7, FUT7, NPDC1, CD9, PTGDS, PRSS23, CD300C, PIK3AP1, HSF4, S100A6, SH3BP5, RASGRP2, TBXAS1, ROR2, IL12RB2, RASA3, S1PR1, RAB11FIP5, TCF7, CD33, RBPMS, HPGD, ITGB1, CD80, LAIR2, KLF3, S100A4, LTB, CD101, TOX2, PLSCR3, PXN, RAP1GAP2, KLF2, EMP3, S1PR4, TSPAN18, CD52

Column: mmc2.xlsx-CD4_DGE_responsive_Intermediate-name
Genes (29): CCL4, EOMES, KRT7, CD74, CD300C, HLA-DMA, CXCL13, HLA-DPB1, IFNGR2, SELL, HLA-DRB5, SPINT2, PDCD1, HLA-DQA1, CD80, HLA-DPA1, HLA-DRB1, CST7, ITGB2, IL2RA, LEF1, CCR7, TTC9, SATB1, KLRB1, SLC2A8, TOX, CD70, IFNG

Column: mmc2.xlsx-CD4_responsive_Tex_sig-name
Genes (31): CCL4L2, TNFRSF25, IL2RA, EOMES, IL12RB2, IKZF3, TNIP3, CCL4, GZMK, CCL23, HLA-DPB1, LAIR1, TIGIT, KLRB1, IL4I1, BACH2, HLA-DPA1, GZMH, RORA, CST7, PLS3, TNFRSF18, CXCL13, LIF, SMIM43, DIRAS2, IL3RA, CTSH, TOX, CD81, CD27

Column: mmc2.xlsx-CD4_responsive_Tfh_sig-name
Genes (32): SLC26A3, CD300C, FUT7, HLA-DRB1, SELL, CD74, HLA-DMA, NCR3, S1PR4, MYO7A, CXCR1, HLA-DRB5, CTSH, CCR7, HLA-DQA1, GPR25, IFNGR2, KLF2, ETV7, HLA-DPB1, HLA-DQA2, RNF144A, CD6, CX3CR1, IL2RB, TBXAS1, HLA-DQB1, MOSPD3, CD27, DBNDD2, HLA-DPA1, STK17B

Column: mmc2.xlsx-Type17_signature-Type_17_markers
Genes (11): IL22, RORC, IL23R, KLRB1, ADAM12, CCR6, IL17RE, AQP3, IL26, IL21, CCL20
